Paper: PMC9951520
Source: Rummagene, which extracts columns of genes from supplementary tables. Genes are given as human symbols even where the study used another organism, and not in the table's order.

Column: 13020_2023_723_MOESM1_ESM.docx-0-Gene_name
Caption: each sample. Real-time PCR was performed using a GoTaq® qPCR Master Mix as follows: **1**  Additional file 1: Table S1. List of primers in PCR amplification. Fig. S1. The effect of TPLR on the cell cycle of LX-2 cells. Fig. S2. TPLR downregulated apoptosis-related proteins in mice. Fig. S4. Original images of Western Blot
Genes (6): SMAD7, SMAD3, SMAD2, FN1, GAPDH, SMAD4
